Paper: PMC12230347
Gene lists read by software from the paper's tables and supplementary files (Rummagene). Names were converted to human gene symbols, whatever the organism studied; row order is not kept.

Column: JEV2-14-e70103-s001.xlsx-Hierarchical_cluster-Genes
Genes (1171): GPC4 ATXN10 MBTPS1 RHOA PSMC3 FNBP1L COL3A1 LIN7C CCT4 GJA1 FN1 SERPINF1 SLC16A1 DNAAF5 SLC19A2 SLC39A6 CD151 TMED9 RACK1 RBMX ANXA11 TGM1 KHDRBS1 THBS1 JAM3 SPART PROCR DLG1 AFP PRKAR2A APP SPP2 RPL12 GALNT2 RPL32 TNFRSF10B NUCB1 NF2 DSTN HLA-A TMED2 NECTIN2 LCN1 ULK3 EHD4 OTUB1 EFEMP2 RAB8B JUP SLC52A2 DSG2 SCAMP3 STX2 PLPP3 SUMO2 RFC5 RAB9A ATP6V1E1 PLXDC2 ULBP2 GPX3 CNNM4 PRCP PF4 PALM RPL22 SNRPD3 GID8 SLC1A3 MPZL1 BTN2A1 DAG1 SLC39A10 MST1 PTPRA ARF5 CTNND1 ECPAS SLC6A8 DNAJA2 LTF PGRMC2 NANS TMEM51 TRIM26 ATP6V0A2 TTC1 VPS37B LNPEP SLC6A15 DDX21 GNAQ SFT2D2 LRRC4B ADGRL3 CTPS1 SORT1 TARDBP PCBP2 CNP PKN3 AIDA RAB10 DNAJA1 MITD1 MAT1A CHMP2A SLC30A1 PRPF19 RPL21 LRRC8A PABPC4 DSG1 CPB2 SRSF2 TXNDC9 PAM CYFIP1 APH1A EEF1D CAB39 GSN ALDH7A1 TUBB1 NUCB2 ITGB1 SPP1 LYPLA2 SLC38A1 LARP1 DNASE1L1 ANP32B TMEM9 SUSD5 CPM RBP4 TOR1B SMPDL3B ITM2B COTL1 TWF2 CTSL LMAN2 CORO1C SLC4A2 ATP11C MYH9 CELSR2 VAMP4 TMED4 PACSIN3 NCKAP1 SDK2 GOLM1 SIRPA MAT2B ORM1 CCT7 MVB12B C3 RSU1 BROX HEATR1 TTC7B RAB12 IGF1R CPNE1 TSPAN7 GPRC5B GPR180 GPRC5C VPS36 ATP1A1 SLC5A6 PRNP MMP15 CEP55 ANXA2 ANXA6 THOC7 NTMT1 ITGA6 GNAI1 TRIP13 STXBP2 RCN3 ATP6V0A1 STX6 ADRM1 HAT1 RBBP4 CDC50A ATP2B1 SERINC5 NHERF2 EEF1E1 HLA-B STRAP SLC7A1 VPS28 PACSIN2 NOTCH2 RNPEP CLINT1 PAK2 PSMD11 SERPINA1 STUM FSTL1 TMEM106B SLC17A5 RPLP2 PTK7 SLC7A2 GNAZ TMED10 VPS4B S100A8 RPL30 FMNL2 CUEDC1 CACNA2D1 STAMBP COL25A1 SNRPD2 C1QTNF3 NRAS PPIA STOM CLSTN1 PSMD1 GNAI2 PDE9A ATP6V1G1 ITIH1 CD109 PLAT DBN1 RPL23A LAMA1 IGSF3 ATG3 PTPA FGB ITGB3 NOP58 SERPINB1 IGF2BP2 TCP1 PTHLH F10 SLC16A10 COL2A1 RPS5 DRG1 PGLYRP1 NDRG3 RAB14 ZFAND2B HINT3 SAA4 C4A SNAP29 ERH SLC39A14 CPN1 LPL ARL15 NCS1 SNU13 ADAM17 FLOT2 PEBP1 GCN1 NME2 VCP SERINC1 TM9SF4 SLC1A4 EFNB1 TTYH2 KRT10 RAB35 KLKB1 EPHA3 DDX47 ABCC4 GLIPR2 CCDC50 ELAVL1 GOLGA7 COL9A1 CAPZA2 LSAMP IPO8 GCLM DDX1 F2 PROZ EPHA5 B4GAT1 STXBP1 INSR SLC12A2 NARS1 SYP CNOT9 VIM DDI2 PTGFRN PROS1 CD47 PCSK1N BZW1 RAB5B SNF8 CHMP2B CKAP4 GNG12 IGSF21 HNRNPAB MARCKS RPL11 PFAS MCM5 UBR4 PES1 TRIP10 RAD23A SLC1A5 COL10A1 EIF3L RAB1B YPEL5 GNA11 TLN1 RECQL DNAJC5 TG PGK1 TSPAN3 BAIAP2L1 RPS7 SLC6A9 CDC42 UBXN1 SPARCL1 GAS1 NCBP1 PSAT1 RFC2 RPS26 CD81 RTCB SYNGR2 UBE2L3 ESYT1 RPLP0 SLC16A2 ACIN1 FBLN5 CCNY ARRDC1 SLC20A1 SF3B6 MAP4K4 F13A1 YIPF4 KIAA0319L SLC7A11 PLS3 ATP2B4 CSNK2A2 SYPL1 HSP90AB1 TXN NAGLU FLG2 LAMP1 ATP6V1B2 CTSD TRAPPC3 PARVA GBA1 YWHAG PAG1 NPC2 PCDH10 UBL3 FLNA EMD GSTP1 NRN1 LAMC1 CCT3 ULBP3 SEC11A LDHA NUCKS1 SNRPD1 SCAMP1 GNA13 UBXN6 NAA15 PLXNA1 APEX1 STUB1 COL21A1 STARD3NL FTH1 CLDND1 RAP2B MDH1 GNAI3 TIMP2 CHMP6 SMYD3 CAP1 RALA ALDOA ENOPH1 CD320 TENM3 CSPG4 TNIK IGFBP3 ZDHHC5 FLOT1 TMEM100 COL11A1 RNASET2 FGA VTI1B MCRIP1 NTRK2 TTR HPX HNRNPL YIPF6 RPN2 APOB ITGA4 LECT2 ALPL GFPT1 MAN1B1 IGFBP6 MFGE8 NUP93 C1orf56 EFEMP1 SERPINB12 FNBP1 ADAM10 IGLL5 SPNS1 HPRT1 PLS1 DARS1 NECTIN3 HPD COPB2 DSC1 BAG5 CLPX ANP32A NEFM RAP2C SERPIND1 ARPC5L C5 BAG2 FZD7 EVA1B MIA NID1 RAC1 EIF4A1 CCT5 ATP5F1A MEAK7 CNTFR TSPAN14 P2RY1 ATP1A3 RAB2A MMP2 WDR18 HMBS RUVBL1 CD63 SFTPB LANCL1 DNM2 FAH NT5E PDCD6IP FAM3C RRAS2 TF FSCN1 CFB HRG EIF3K MLEC EPB41L3 LPAR1 FAF1 PNN UBQLN1 MCMBP EXOSC6 TSPAN4 SDC4 PSMD14 KPRP GSTO1 NRXN3 SLC38A2 BCAM NCR3LG1 BCAP31 HSPA4 PSTPIP2 CDH13 PDCD10 GP2 CLN5 RPS19 RAP2A NDRG1 SLC7A5 DOCK11 BANF1 WLS WDR6 TMEM179B IGF2BP1 CD59 TUBGCP2 PSEN1 NMNAT1 MYO1C CILP2 RPS15A SRP14 SERINC3 C7 ARPC2 SNRPE DNM1L XRCC5 FTSJ1 PGLYRP2 VARS1 CCT8 CPNE3 SCRN1 WARS1 DCTN2 MYL6 NPTN RRAS ZCCHC3 TMEM237 PRMT5 CTSV EXOSC9 SLIT2 MLF1 STAM2 EPHB4 GPM6A EIF2B2 MARCKSL1 ASNS ECE1 MOV10 NRP2 SH3GL3 KPNB1 POLR1C C1QA ERBB2 LRRC57 IMP3 KRT2 VTA1 XPOT PVR ADIPOQ PGAM1 TMEM230 VNN1 SSR1 TMEM109 SLC19A1 VWF IGFBP7 VAMP3 CD46 TGFBI MKRN2 ARHGAP17 HYOU1 MYADM GSDMA EMB FBLN1 MYBBP1A SCPEP1 GOLIM4 MKRN1 COPE TNPO1 CD58 SH3GL1 ITIH2 BZW2 OLFML3 STX10 EIF3M RHOB RAB4A SPON1 PGRMC1 YWHAZ GAL LAMB2 SKP1 TSPAN6 SMOC1 PHGDH PELP1 ADAMTS1 SF3B3 STXBP3 RALB CSN2 CHMP1B EHD1 IFNGR1 F11 TMX1 SLC31A1 COL1A2 MAP4 VPS26A VAMP7 EIF4A3 RAB15 ANXA5 TTYH3 CC2D1A SOD1 KIRREL1 SCAMP2 EPRS1 ZC3HAV1 PDCD6 RAB34 RAB5C LDHB NCCRP1 H4C16 RHEB EIF3E SVIP GYG1 RTRAF HRAS CPNE8 SLC3A2 ADAMTS13 BTD CCT2 SNX9 RPS14 RAB22A KRT1 TMED1 DCD VAMP2 MCTS1 MAPK14 UBE2C CA2 CA14 SDC2 SLC12A7 AHSG CUL3 ITM2C EFNA5 APOD VAC14 PPP1R7 CLTA RPS13 SLC1A1 CSN3 SERPINF2 ARL1 SDK1 PDIA4 SBSN CCT6A PMVK PSMD6 CKMT1B ALYREF KRT80 VCAN RTN4 TPP2 XRCC6 NUDT5 POSTN COCH QSOX1 NPM1 TM9SF3 KPNA2 SERPINA5 MICA SERPINA7 CYSTM1 ATP6V0D1 HEXA IRGC BAIAP2 VCL GGH CTTN ORAI1 UBL4A ACAT2 CFD S100A9 CBX3 PSMC4 AGRN CCNYL1 CHMP4A ALB SH3KBP1 CNDP2 NME1 SDCBP EIF5B SLC5A3 CDH11 EPHA7 SLC29A1 PLG RAB1A TUSC2 THOC2 DNAJC7 F12 COL15A1 PCDH1 PACC1 DIP2B FARP1 LRFN4 SCARB1 TOM1L1 SLC47A1 TMEM184C FLRT3 SLC2A1 SGTA EIF3F PCOLCE2 CAPN7 TSPAN9 MOXD1 SLC7A6 PLTP CD2AP TM9SF2 ADSL PRKAG1 EXOSC4 APOA2 RAB8A NSF HNRNPM DDT SNX3 IST1 NELL2 APCS SMO GC SCAMP4 PSMD8 SYNGR1 AGT SSR4 RAB21 LYZ RPS3 FABP1 STX8 EMILIN2 CTNNB1 SMC1A LSM12 RAP1A TSPAN5 ENAH CPNE2 ADGRG2 SLC26A2 NUCLEOLIN DYNC1H1 RPLP1 POLR2E APOM EGFR TMEM178B RAB6A SLC7A3 CDH5 EIF3A ABCB1 HSPA5 GALE LSR GLOD4 ATP6V1H SERPINA6 C8A HLA-C HBA2 BSG LSM3 RACGAP1 EZR APOE KITLG RBP1 HMGB2 PTMA GNAO1 BLVRB ITGA5 PAFAH1B2 ALCAM LAMA5 TMED5 STAM HUWE1 PPARD A2M CDSN SSRP1 CTNNA1 PTX3 COL1A1 CAPZA1 RPL18 PRKDC CMTM4 CCDC63 PLA2G7 APOC3 VDAC1 PRKRA NBL1 A1BG LYPD1 SLC46A1 BPIFB1 F11R ATP5F1B STX7 SF3B1 CASP14 DIRAS1 VANGL1 HSPH1 GPC6 STX12 SECTM1 PSMD2 SLC44A1 STX3 SLC22A5 CST3 LSM4 TWF1 PPIB KRT78 ANXA4 MAGOH PRSS3 COL14A1 DUT CPE PPA1 XKR8 SLC29A2 FLNB PLD3 RAB23 PSEN2 IGFBP5 CD9 ITIH4 PAICS POLR2C ARPC5 SERBP1 LHFPL2 VPS37D DNAJB1 CHIA LAMB1 PSMC2 GJC1 ITGA2 IGSF8 FAM234A RCN1 PRKCSH RPN1 DNAJC8 PCDH7 GPR27 MTAP HSP90AA1 PLSCR3 ASPN STK26 MVB12A DKC1 AP2B1 TMEM123 YARS1 ILK GPI CLTC STK10 NPTX1 GNAS SRPK1 VPS4A TOP2B NCAM1 GLA CTSZ RAC3 SEC22B CHMP4B SERPINC1 SLC6A6 NOP56 SUGT1 EDIL3 SRI COL6A1 SURF4 TFRC PSMC6 ENPP2 LAPTM4B SMARCA5 M6PR PDCD5 DNASE2 SPARC NTPCR TALDO1 TPBG CSN1S1 LGALS3BP CAPN2 VPS29 YBX1 SDCBP2 PPIL1 FBL THOC1 ABCE1 PFN1 COPZ1 C19orf38 SNAP23 HEG1 MCAM ITGAV CLTB CHMP4C UCHL5 STX4 SSB MELTF ATG9A CNTN1 ITIH3 POLE3 KRAS YWHAE CDH6 APOH EDC4 GIPC1 BYSL FIBP FGG CP EDNRA CHMP5 ANXA7 F9 ATP1B3 FCGRT CD99 CD276 YWHAQ GDI1 PEPD NCSTN OCLN RANBP1 RPL7 C2CD5 TPM3 TOM1 NAP1L1 EPHA2 PURA RAB13 USO1 TKT EPHB2 ZG16B POLR2H CSTA TPI1 SRGAP2 LIMS1 HABP2 NCAPD2 SLC35F6 TOLLIP TEX10 CACNA2D2 CD82 CLEC3B VPS45 CFH GSR XPO7 TMEM192 HSPA8 ATP1B1 TUBG1 NEDD4L ENO1 IGF2R TMOD2 AHSA1 LAMP2 RPL38 FLVCR1 CRNKL1 FASN CDKN2A SLC38A3 CD99L2 GPC1 RPA2 NAA10 SLC43A1 DSP TAX1BP3 NHERF1 LRRC40 LAMA4 RFC3 TIE1 GOT1 CHMP1A PA2G4 THOC6 CD55 DDX6 DBI UBTD2 LYN RUVBL2 MDK PARP1 SLC23A2 RAB18 SEMA4G PODXL FZD2 PPP2R1A ARF6 AP2A1 PLAUR PCDH9 CHP1 CHMP3 OLA1 SNTB2 IGF2BP3 CXADR PFDN2 DPYS TNFSF9 S1PR2 MKNK2 SLC26A6 COMP AZGP1 B2M C3orf18 PAFAH1B3 UGDH SYT2 GALK1 LRRC8C APOA4 GARS1 APOA1 P3H1 PLOD1 CSPG5 PLRG1 EVA1A AGTRAP RTN4RL2 EXOC3 SPAST RPL35 EXOC7 ABCC1 RAD23B NAPA ACE SLC44A2 ITGA1 NID2 GCA CNNM3 STIP1 DDAH1 RHOG STEAP3 TPRA1 LNPK RFC4 AFM COPS8 ADGRL2 STX16 RAB5A RPS18 HMGN2 SERPINI1 TSG101 FETUB LAMTOR1 RP2 FBP1

Column: JEV2-14-e70103-s003.xlsx-FAEVEr96w_Hierarchical_cluster-Genes; JEV2-14-e70103-s003.xlsx-FAEVEr96w_Hierarchical_cluster-Genes_1
Genes (1501): LDHB YWHAZ PPIA CSN3 MYO1C EIF3G CALU GNAS TXN TXNDC17 CAPZB PLA2G7 SNAP23 DNASE1L1 NPTX1 CDC42 VEGFC QSOX1 FZD7 RAB14 COL6A2 SH3GL1 UNC45A GOLM1 AK1 CCDC80 UBA1 CHIA HS1BP3 PABPC4 PTHLH DNAJB4 SIRPA SNX9 LRRFIP1 ATP6V0C GRIPAP1 COL5A1 ITGA5 YBX1 MCAM CCT3 BCAM GNAQ SLC7A5 DNAJC7 ATP1B1 ANO6 EPB41L2 KIF11 G3BP1 GFPT1 WASF3 ULBP1 RABEP1 ENPP1 PROCR NCR3LG1 BOC ITIH3 GC MYO1D TNFRSF10D FBL SPTBN1 GPS1 STX12 GPRC5A PPP2R1A CAPZA2 SLC29A1 IPO7 UTP14A TNFRSF10B RCN3 SLC2A1 LARP4B TSPAN15 KNG1 DCBLD2 PITPNB SPP2 ITGB5 SLC52A2 SLC1A3 ETF1 FLRT3 CSTB CEP43 HNRNPAB SRC SERPINB6 COX6C USO1 ADIPOQ PRTFDC1 SERPINA5 MCM2 MOB2 ARHGAP17 CLSTN1 FLT4 CC2D1A CNMD ITGA6 CMTM4 SLIT2 EEF1B2 DNAH8 SLC44A1 SERPINA6 ILF3 HSP90B1 LYPLA2 SMAD5 PGM1 MYADM PSMA7 CNTFR POLR2E TOM1L1 OSTN RAB23 SFTPB ERBB2 MSN TTYH3 BCL2L12 LAMP2 ADAM23 ARPIN CYSTM1 BAIAP2 MME AP2S1 NTPCR NCCRP1 GSTO1 CLDND1 FN1 SH3KBP1 NAP1L4 UBTF EIF4H RGS10 EFNB2 CAB39 EPHA4 RBM26 IPO4 CHMP3 TMEFF1 TGFBI ITGA8 IL10RB HSP90AB1 RDX ANXA11 IDI1 GNAI3 ALDH1L1 CHST12 TSPAN7 EPHA3 ITGB3 P3H1 UCHL5 APLP1 CHMP4C NELFA IL36G CDV3 STXBP1 B3GNT2 UBL3 PSMA1 PCOLCE2 ADGRL2 SULF2 PRAF2 GPLD1 GOLGA7 AP3D1 ARL1 SLC5A3 VCAM1 CUEDC1 SLC1A4 DCUN1D5 XPOT TMEM237 UGGT1 BSG MDC1 VAPB GRN PPP1R12A FBN2 MATN3 PPIL1 CBS RALA CFDP1 RAB5A LCA5L CHP1 EMD SERBP1 SLC39A6 ABCC4 GNPDA1 FIBP SPARC TGFBR3 CKB CYBRD1 ITFG1 HSP90AA1 PCMT1 TWSG1 KTN1 TOM1L2 H4C16 ANXA6 MAP4K4 ZDHHC20 RPA1 EVA1A TMEM181 GOLGB1 SNX3 CHMP1B MFAP2 PCBD1 PI4KA IGFBP5 AIDA PPM1G SLC6A9 TFRC CHRDL1 CHMP2B ANXA1 MLEC FGD2 SSTR2 SMYD3 GTF2F1 HLA-B CMTM3 DDX39B CMTM6 ACTR3 BLVRB COMP COLEC12 SLC47A1 ALB APOA1 NLGN2 MAN1A1 DNAJC3 SLC16A1 PLIN3 PM20D2 LINGO1 NRN1 CD320 HSPA14 SEPTIN2 COL10A1 LAMA4 PAM CCT8 PRDX6 SLC38A3 VPS37D LANCL1 RRAS2 CDK1 VTI1B CHST10 ARPC4 AARS1 GDF2 LAMA5 HEXA CD9 APOE PKM MEAK7 ATP9A SCP2 SERPINC1 HRAS APOA4 PDCD5 VIM CAPZA1 NCAM1 STAM2 ARCN1 FCGRT ATP6AP2 SLC4A2 CD82 STOM ARF6 RNASE4 GNAI2 UBXN7 EIF3J DCTN1 GPRC5B GDPD5 IGFBP3 SF3B2 NEU1 PSMD3 RAB2A RHOA PPA2 RTN4R GPC3 ADAM9 ATP1A3 TOM1 EIF4E CSPG4 CXCR4 RPAP3 DNAJB11 CD81 NHERF1 GSPT1 PSMB4 FAM234A FGF21 GARS1 HGFAC MGAT5 AAGAB RANGAP1 LGALS7B NBL1 RTCB TMOD3 CCNY ADAMTS20 ZRANB2 TRIP10 PACSIN3 EPB41 SRY ARL15 SND1 RTRAF P2RY1 SOD1 SLC7A1 HAGH CTDSP1 CILP2 DAG1 PSAT1 EXOSC7 CAP1 RHOG GSN RPL12 STUM ISCA2 TTC7B VPS28 LIN7C PRDX1 RPS19 WASF1 FMNL2 C2CD5 MARCKSL1 RTN1 MAT2A FYN SRSF10 INHBB TOLLIP FLNA ALCAM UEVLD SCAMP4 OCLN FETUB SMOC2 HYOU1 RPS25 PDPK1 GDI2 LRP11 UBTD1 TAOK3 IQGAP1 RAB24 WDR44 HMGCS1 FBN1 AKR1A1 ATF6B SLC1A5 FBLN2 RECK USP14 UBA2 PLD3 MSH2 GOT1 DIPK2A LAMA2 ITIH2 H1-5 EHD1 AMOTL2 CBX5 NAA15 NPM1 SRP9 PTPA DUT EMB RAB35 TMX1 TSPAN3 CA2 UBQLN2 BPNT1 VPS45 ISM2 DOHH EFEMP1 MELTF ELAVL1 ITIH1 GALNT6 SLC23A2 SNX2 PACSIN2 IGFBP7 PURA LMNB2 COL5A2 GEMIN5 CDK5 TRIM26 UFC1 COL2A1 UBE2H KHSRP MTPN YIPF6 RBM3 FZD2 ITGB6 CD276 UGP2 IMPDH1 PLPP3 LPAR3 MCTP2 ABCC1 GSTA3 IGFBP6 DOCK11 MKRN2 ELN CCN1 CFD ADPGK ADH5 COL25A1 NUDC GOLM2 UBE2D3 ALDOA HSPA4L KPNA2 SRP14 DDI2 MON2 BZW1 NDRG3 CA14 FAM3C TTR CST3 SLC7A11 HEG1 SLC39A14 FNBP1 STX8 HK3 YWHAE EPB41L3 ERI3 FAM50A RARS1 RAB8A APOD IPO9 GAS7 EEA1 SLC6A6 RBM8A GNB4 TJP2 ALPL PVR ICAM5 TUSC2 EHD3 RPRD1B KLC1 COPS6 MCM7 ZDHHC5 TMEM198 B2M SLITRK3 LTA4H RAB8B TTYH2 EIF3E EIF4B PARK7 IGF2 SNX12 RBM17 CFB WFIKKN2 GJC1 GM2A PLEKHJ1 AIFM1 FZD8 SRSF11 COL15A1 GPRIN3 CXADR TF STAMBP FGFR4 LRFN4 PIP GTF2I PDCD10 DYNLRB1 PLAT TYRP1 VEGFA ABCC5 PCDH7 LYAR SERPINA10 SLC19A1 ADAMTS2 ACP1 LTBP2 NONO PRKRA CACHD1 GGT7 EPHA2 UBQLN1 KLRG2 STK25 PDE5A RAB6A PRPF19 AFP INHBE FKBP4 RCN1 USP5 TMEM106B CKM RAB9A LASP1 P4HB ARGLU1 HSPA2 RBBP5 PYM1 ITGA4 SHISA2 LGALS3BP IGSF8 PAK2 COMT FLOT2 FAS CTTN PABPC4L PRMT1 LCN1 ANXA5 SERINC1 RHOT2 H1-10 RP2 PCDH20 GJA1 DDX19A DDX6 GRWD1 CASK NTN4 MKNK2 CUTA FUBP3 YKT6 UCHL1 ELMO2 TTYH1 TUBA4A ANXA7 PCBP2 CCT6A COX7A2 RB1CC1 MKRN1 PAK4 CDH6 VWF LPAR1 CACNA2D2 ACYP1 ARPC2 FAF1 IGSF3 ITPA RAB6B PDLIM1 LBR TPRA1 RAB21 HNRNPD SDC2 SRSF3 SLC5A6 PRSS23 CRK HLA-A TSPAN6 LSR PUF60 THBS1 KIAA0319L TGFB1 TLN1 CSTA UXS1 DSG2 LMNB1 STEAP3 RPL23 SLC43A1 IWS1 NPPC POSTN PHB2 GNG12 HSPA8 BZW2 RHOB CD59 LRRC8C LRRC57 CAPN5 MOXD1 ATP1B3 TMEM192 NPEPPS APOH CTNNB1 CCDC50 SUSD5 EPHA7 FLOT1 CXCL12 MDH1 ZNRF2 CC2D1B ULBP3 CPD H3-3B SPAST THBS4 CHRDL2 WDR6 IGF1 HNRNPK ZC3HAV1 CANX GET4 CSNK1A1 G6PD PDGFRA GIMAP4 CCT7 STX2 EFR3A CHMP6 TMED4 RBP3 ABI1 WASF2 SERPINA12 CPE C2orf72 UBTD2 BMP4 PPIB MMP15 NME7 GAL FSTL1 RBP4 ANXA4 PRKCSH FLVCR1 EDNRA SLC7A3 SERPIND1 CYRIB FGA SEPTIN7 LAMC1 BAX SNRPA1 NIBAN2 NCAPD2 LUC7L2 ABCB6 CD55 ARRDC1 TCEA1 RBBP7 GPC4 TALDO1 FKBP14 C4A CPB2 IGF1R MBLAC2 CTNND1 MATN2 HTRA1 SLCO4A1 RBM25 NACA VPS33B LHFPL2 CD2BP2 ECPAS CAPN7 PLS1 STMN1 GPC6 UBAC2 LUC7L3 CPNE1 YARS1 PSPH PCNA B4GALNT3 ADAM10 EMILIN2 LAMA1 SPPL2B CLIC1 GPM6B YWHAB LYN COL14A1 HK2 PTBP1 RAB5B TMPO GSDMA ATP6V1H SLC38A1 RAC3 PRMT3 STK26 NME1 MCTS1 CSTF1 NAA50 TNXB RSU1 IGF2BP1 HTATSF1 CSDE1 INPP5A MESD U2AF2 PI4K2A DDX21 DNAJA2 MARVELD2 ANKRD30B RBMX GCA STK24 RALGAPA1 MVB12B CRIP1 NID2 WLS RPL30 HNRNPH3 CD99 C1QTNF3 GLS2 SLC22A5 TBCA AKT3 PCDH10 SPOCK3 ULBP2 SYT2 PPT1 HYCC1 RTN4RL2 NCS1 HNRNPC CSE1L PTGFRN LYPLAL1 VCL COL12A1 COTL1 NECTIN3 TMEM25 PI16 SLC38A2 GMNN ALYREF CDCA3 DNAJC2 TSPAN14 ATG9A RAB10 CCS PSAP TARS1 SERPINA1 SESN2 NF2 SNX5 MAP4 NDFIP2 SCARB1 PSMA6 SSRP1 CD109 CACYBP APLP2 TTBK2 NRBP1 VPS4B F11 VAMP8 IL27RA CBR1 EIF2S3 AP2A1 ITGA2 GMFG LSG1 ASS1 XPO5 NAP1L1 DIP2B ATP6AP1 PAFAH1B2 ATP2B1 COCH EIF4A1 GNA11 SEC23IP GART SNX18 GRB2 SLC26A6 SLC6A11 FERMT2 NPTXR PLXNA1 MFAP5 U2SURP NCSTN MGAT2 APOA2 FGG GRK6 TNFSF9 TMED9 TRA2A SLC6A15 SSR4 ADAM22 TWF1 ORM1 VPS35 MRTO4 XYLT1 SCG3 VPS51 SNTB2 ATP6V0D1 SLC16A2 RANBP3 PLVAP TM9SF3 CAMK1 FNDC1 ZDHHC18 TMEM51 NELL1 DDX1 CD151 CHMP2A GMPR2 YWHAG CD99L2 EXOC4 C3 KRT77 SVIP GLOD4 PDCD4 DAAM1 U2AF1 NCOA5 KIRREL1 AP1B1 RAB1A VCAN PDCD6IP BTN2A1 HNRNPDL SERINC3 UBXN6 FARP1 COL3A1 EPHB4 VANGL2 ITGB1 PARVA TSPAN9 PEPD F9 ATP1A1 TUFM TPT1 XPO1 ITGAV UBE3A RAB1B ANGPTL3 F13A1 CDC50A SLC12A7 TIMP2 PPHLN1 BAIAP2L1 LAMB2 MOV10 HNRNPUL2 BORCS6 NID1 CDH2 VPS4A SLC7A6 PAICS TKT OAF PSEN1 MAX QPCT RRAS C1orf159 DHX36 BCAP31 FBLN1 STAU1 SMPDL3B NSFL1C PTPN11 JAM3 RAB34 PROC PEDS1 RPS4X USP24 API5 DNAJC17 RAP2B TENM3 HSPH1 HNRNPF UBQLN4 EHD4 LZIC HDLBP SF1 BROX STRADA BASP1 LAMB1 TMA7 SPOCK1 SGTA SRSF5 PRDX3 MVB12A NAPG HAAO YBX3 FNBP1L YWHAH SDC4 CFL2 CLIC4 GPR27 CARHSP1 DBNL GAS6 COPB1 CACNA2D1 PSMB3 TAGLN STMN3 PPT2 ECE1 DBN1 B4GALT4 RAB4A MFGE8 KCTD6 ITGA1 TMEM63B ACTN1 SLC12A2 DRAP1 HNRNPM QARS1 SRSF6 HABP2 SYNGR1 LNPEP KITLG DDRGK1 DKK3 LEPR ACTR2 CHMP4B TBC1D24 LDHA SARNP PTGES3 S1PR2 INHBA BMP10 SBSN EXOC3 CD46 FBP1 STXBP3 TMEM9 RAB5C PCOLCE SEPTIN9 PHGDH ENSA NOTCH2 SLC26A2 GABPA KPNA1 PKN1 CFL1 GNA13 STX7 PLG APP EFEMP2 EXOSC8 PPP6R3 EXOC1 ORAI1 GPRC5C CCNYL1 SLC38A10 CCDC124 GPD1 COL6A1 NPM3 MAPRE2 PSMB6 CHLSN DDAH1 CDH11 RNPS1 LUM TSPAN33 DIP2C LACRT SRSF7 PCDH9 CSPG5 YIPF3 NUP50 LOX STAM STX4 ZCCHC3 SLC6A8 PTPRA CD63 VPS53 LTBP4 MGP IST1 SMO PSMD4 SLC19A2 WDR43 VTA1 CASP14 GNB2 DPP4 NAA25 HNRNPA2B1 NUCB2 SDCBP2 KRAS PHAX COL26A1 ACAN MAT1A FMOD SRI TPBG LAPTM4B CDK17 SLC30A1 ADK RHEB ABCB1 G3BP2 PPP1CA ULK3 TUBB1 CPQ NEFM CLSTN3 LRRC4B IGF2R CAND1 HDGFL2 GPM6A SMIM29 PAFAH1B3 DPT IGFBP4 RAB12 KPNB1 TNPO1 SERPINF1 C19orf25 SEC11A PSME1 SNAP29 SELENOP CNP AKT2 STIP1 RAB15 PHLDA3 CMSS1 HGD MAPK1 EIF4A3 RAC1 EFNB1 IPO5 FEN1 PCDH1 CFAP70 CHMP4A OLA1 SLITRK5 DST TBCB NCKAP1 CLEC3B CPNE3 CYFIP1 SEC31A DZIP3 MDGA2 EGFR PFN2 ATG3 GREP1 SLC60A2 PXDN SYT1 BMP7 COLEC11 VAMP3 RAB18 SCAMP1 S100A1 F10 NOP14 TMEM108 AGRN RAP2C RAD23A CCT5 CIB1 TGM1 NT5E COPS4 CLTC RERGL GLG1 BAG5 GSTP1 SBDS COX16 TM9SF2 CTNNBL1 ADSL LRP1 TFPI CPNE8 SH3GL3 IGFBP2 FLNC TAGLN2 NUDT5 PLXNB2 CTHRC1 NIF3L1 MIA3 KHDRBS1 SPON1 COL6A3 ADAM17 GALNT2 TPI1 EIF2B1 SCAMP3 PSTPIP2 ITGA7 SLC44A2 GREB1 ADAM15 PRDX2 CACNA1B CANT1 MPZL1 RNF2 DNAJC9 WDR1 MCM4 DNAJC5 RAP1A PRSS3 CHGB EFNA1 CNNM4 ARHGDIA NRP1 RCC2 TPR VHL IDH1 SLK KIAA1143 HPRT1 PSMA4 LMAN1 PLCB3 SERF2 TBC1D10A RPL10A CDC37 SERPINA7 PCBP1 LTBP1 AHSG CBX1 PPM1F PDIA4 IGDCC3 TMEM178B TNPO2 GNL3 CMPK1 CBX3 AUH RAD23B PLS3 CIAPIN1 NENF VAT1 HYPK ADGRL3 CEMIP2 EIF3M SURF4 CHIC2 EFHD2 LDLRAD3 PLSCR3 GPI MYLK MITD1 HEBP2 CHMP5 RNASEH2C SEPTIN11 ADAMTS1 SLC29A2 RPL38 HNRNPR DSC2 SSB TSPAN2 CDC42BPA ENO1 ANXA2 PDIA6 RAB7A HSPE1 ABO GRB7 DNM1L PPA1 SLC44A5 MCRIP1 DKC1 FARP2 ADAM19 PRPS1 NMT1 HBA2 IGFBPL1 ACTN4 NUCB1 CNN2 IGFBP1 UCHL3 CHMP1A PDCD6 NHERF2 CTNNA1 DNAJA1 KIT AFM CD44 ADCYAP1R1 SERPINF2 BABAM1 OMD SMOC1 SLTM EML2 SLC4A1AP AKR1B10 F11R SH3BGRL IRGQ WDFY3 SLC3A2 TMEM100 CLTA CHGA B3GAT3 RPA2 PPP3CA LGALS1 CPNE2 GAS1 CDHR1 NECTIN2 A1BG DCUN1D1 NUMA1 DLG1 SPRING1 EZR CD2AP NRP2 RAB13 MARCKS CHORDC1 POLE3 TMED10 ETFB DCTN2 FKBP3 TOR1B PRRT4 PHACTR4 CPM STK10 ADGRG2 PROS1 ADSS2 IGF2BP3 NRAS STX3 MFAP3 ABCE1 CD58 PSMD13 A2M HSPD1 PCSK1N METRNL SF3B3 VPS37C OGN PTPRG TCP1 SNCA ATP2B4 STUB1 INSR SORT1 HSPA13 RTN4 IMPDH2 HNRNPU TAX1BP3 CORO1A SCRG1 GLIPR2 NAMPT TSG101 GDI1 TRIM28 NUCLEOLIN FUT8 LRRC47 WDR18 KRT23 ILF2 VPS36 RPRD1A MTERF3 SARS1 FBLN5 IGF2BP2 RACGAP1 CD47 GNPTG LIPA TMOD2 PDIA3 EIF1AD ITGA3 THOP1 PGAM1 NISCH KIF5B FARSB GNAI1 AASDHPPT SECTM1 ITIH4 SDCBP PRKAR2A CD302 DIRAS1 SMC3 PPIH PTTG1IP MINPP1 F2 BHMT SAFB CEP55 PSMA3 F5 CLEC11A SERPINB3
